Source: Rummagene, which extracts columns of genes from supplementary tables. Genes are given as human symbols even where the study used another organism, and not in the table's order.

Genes (36): ACP5, ADGRE5, ADGRG2, BOC, CD55, CDHR5, CES1, CLEC1A, COL4A1, COMP, CTSD, DCN, DCTPP1, DDC, DPP4, F9, FABP4, FCGR3B, FCN2, ICAM3, IGFBP1, IGFBP2, IL6, ITGB1, LEP, LPL, LTBP2, MET, NOTCH1, NOTCH3, PDGFRA, ROR1, SPARCL1, THBS4, VCAM1, XG
Column: openhrt-13-2-s008.docx-0-Biomarker

Paper: PMC13735269
